Paper: PMC3638713 (part 1 of 31)
Gene lists read by software from the paper's tables and supplementary files (Rummagene). Names were converted to human gene symbols, whatever the organism studied; row order is not kept.

Column: OTT-6-447-S4.xml.xls-t-test_p-value_threshold_0_01-Unnamed_2
Caption: Health. The fold changes of genes that were upregulated in cancer are also reported (**Supplementary Table 4**)  The fold change of genes that were upregulated in cancer
Genes (401): HOXD10, ANKRD30BL, CENPP, MTX3, RALGPS2, SPATS2, NDUFS4, JAKMIP2, MCM6, SAPCD2, ZNF565, CDC7, BARD1, ZGRF1, RAB3C, ZNF367, RGS12, SPRR2G, CENPN, CENPU, NUP62, SAXO2, PTTG2, DLGAP5, GAS2L3, CDCA8, TRMU, SH2D1B, SLC7A11, SLC30A10, RAB3A, CDCA7, C9orf40, FANCD2, ZNF81, GUCY2F, CC2D1A, SLC37A3, H2AC16, PTTG1, TICRR, STAG3, CDKN2D, TANC2, PWWP2A, RFWD3, SNRPD2, PCDHGB6, ZNF766, MKI67, CLCN4, CKAP2L, ANLN, ANGPT2, DYRK2, PKD2L2, EXO1, MSX2, PKMYT1, EZH2, CD247, VPS50, KCNG1, ERO1A, KIF23, CEP152, IL22RA1, LMNB1, TMEM9, ZWINT, MTCL1, COG3, UBE2T, TTF2, SCAND3, DNAJC1, TRIP13, NDC80, CHM, CALU, FAM111B, ZNF180, ZNF235, TLCD3A, AURKA, CDCA5, PSMC3IP, FOXM1, TUBA1C, CHERP, PPIA, NUP205, FAM241B, PRDX2, KNSTRN, NR3C1, SEMA7A, TPM4, TDRD6, CYP51A1, ESM1, ZWILCH, SFXN1, PRC1, CDKN3, HOXA13, VWF, ITGB8, CLDN14, MT3, KIF14, MAP1A, BRCA2, KIF11, SERPINE2, MACROH2A1, TOMM34, UBC, ALDOA, FBXW11, SAE1, MCM10, CEP55, RACGAP1, SKA1, ORC6, STMN1, STOM, DGKI, GALNT18, SLC8A2, PHTF2, SLC5A11, MICB, GGH, WDR76, PLEKHG4, UFD1, SACK1D, SYT7, ABLIM3, CAMLG, GEN1, POP7, RIMBP3, HAUS5, TES, AKAP8, ING3, TMEM132B, SSBP2, CSRNP2, PHEX, ELAVL3, ZNF57, CDK1, CUL1, SPAG1, ZDHHC23, KCNH2, RBAK, C1QTNF2, LMAN2, XYLT1, LETM2, GINS4, NCAPG, GINS2, SLU7, ARL2BP, PCLO, FAM221A, ZNF555, SKA3, CCNE2, CDH11, MYBL1, LCOR, AIF1L, DLL3, ZSCAN2, INTS7, ASF1B, GPRIN1, BAIAP2L1, CENPA, ICAM5, BUB1, LNPK, CCNA2, TECTA, AURKB, CHAF1B, E2F8, ERCC6L, KIF2C, CCNB1, DTL, DNMT1, CTXN2, P4HA2, KCNMA1, DGKE, MND1, UBE2QL1, PLK4, NCOA6, MICA, MTBP, CENPL, BLM, CEACAM7, TREM1, DDIT4L, HASPIN, STK4, ARL14, GINS1, ORC5, SPINK13, TROAP, ASPM, TNFRSF12A, SMAD3, TUBA1A, ZNF564, PRIM1, VN1R1, PLAAT1, BRME1, FEN1, UBE2C, NR6A1, CTSV, ARHGAP11A, CEP295, CENPW, CDCA2, UROS, DIAPH3, NOP16, FANCB, WDHD1, CDH22, HYLS1, CDC20, ARL4A, FBXL5, CDC45, NCAPH, E2F2, SERF1B, MID1, ZNF473, SMARCA4, NIM1K, FSTL4, INPP5F, SFTPD, DHX34, SLC35B4, BICD1, EGLN3, ESPL1, RBM27, RAD54L, MELK, MACIR, DNAJB1, TMEM100, SEZ6L2, ZNF350, TPX2, TMOD3, SPC25, RASGRF1, KIF18A, SCML1, MAP7D2, OVOL2, TXNL1, E2F7, DUSP8, IGFBP3, RAD51, PIMREG, RHOU, ZNF823, DNA2, SOX11, PPIAL4A, NUF2, PCLAF, HJURP, ZNF432, RRM2, SND1, CD320, WDR36, NUB1, OSBPL6, KIF3A, BUB1B, HELLS, MSH4, CENPK, CREB5, GPSM2, PBK, APOBEC3B, EPB41L4B, TMEM161B, DPP8, GAD1, SLC25A15, SATB2, KIF4A, KATNBL1, DAAM1, ANKEF1, MMS22L, PARPBP, DEPDC1B, NEK6, CENPI, ZNF114, SGO1, C5orf34, CHD5, RAPGEF6, CENPF, PRDX6, TMPO, NPTX2, CEBPG, ZNF398, NEIL3, DBF4, KNL1, RNASEH2A, EP400, PSRC1, KIFC1, PLOD3, BCL2A1, GARIN1B, KIF18B, NETO2, CENPE, TK1, SPC24, MMP1, BRCA1, CIP2A, POC5, PPFIA4, TOP2A, STIL, GTSE1, NCAPG2, ARFGEF3, MTFR2, CDC25C, TMBIM6, TEDC2, BIRC5, GSTCD, TDRD5, TMEM147, FANCI, PDE4B, MXRA5, POP4, TNFRSF9, CCNB2, LARP4, UBA6, FBXL17, ZFR, INSYN2A, BEX1, RASSF8, IMMP1L, DHFR, IL1R2, KMT5A, ASPHD2, IGFL2, GPX8, POLQ, ZNF302, CD63, PHYHIPL, NEK2, APC, DYNC1I1, MACO1, PLAC1, CENPM, PLK1, KIF20A

Column: OTT-6-447-S4.xml.xls-t-test_p-value_threshold_0_01-Unnamed_12
Caption: Health. The fold changes of genes that were upregulated in cancer are also reported (**Supplementary Table 4**)  The fold change of genes that were upregulated in cancer
Genes (1893): RIN1, ZNF816, VPS33B, E2F8, SLC6A2, OPLAH, CLEC10A, BYSL, NENF, H4C13, TK1, ARHGEF18, TRAM1, HNRNPA3, LRCH3, STON1, SH3GL1, PPARA, CAPN15, SETX, RPL8, HDAC3, DALRD3, PI4KB, MRPL33, OSR2, COL4A3, GTPBP1, ZNF671, PYCR3, EID1, KCNJ12, COPS8, GLMN, LMAN2, NOTCH1, XYLB, MAGEA12, PRKCG, DESI2, TIMM22, VCP, CHFR, TRIM33, REX1BD, IGL, KRT18, RPS18, ELP1, ZNF552, SZRD1, EIF1AX, FXR1, NIPBL, BBS4, PPP1R14B, GOLGA8G, AFF3, BUD31, ALDH1B1, MPHOSPH9, CROCC, CSNK1A1, PUM1, NSL1, PITX2, FJX1, ZNF184, CCND1, NPAS1, SRSF2, YWHAE, ZNF652, OR3A2, SLC4A3, SOCS3, NVL, IMPG1, CADM1, SPATS2L, ZNF264, EN1, HBEGF, PKMYT1, TSNAX, NUP62, TMF1, ASAH1, MEOX2, RAB14, GAGE2B, MINAR1, FERMT1, SNRPB, CHD9, NPDC1, PIN4, PRPF40A, SUGP1, NPEPPS, ERAP1, CPM, TRIM23, CGGBP1, CNTFR, SOWAHC, PLAA, SLC4A2, KRT8, ZNF224, CENPU, BCLAF1, EIF5A, CRISP3, KLHL22, TRIM31, ORAI2, ZFPL1, ERCC2, PSMF1, APOOL, LRRC19, SMCO4, SSBP2, UGT2A3, SON, ATXN7L1, FBXL15, NTN3, TMEM132A, CSNK1E, CDH22, RPS11, MAGED2, TIMM17A, NUMA1, CFHR4, KCTD7, PRDM10, DRD3, ANAPC5, ORC5, ADGRL3, CHEK1, RABGEF1, CHAF1A, ASB9, KYNU, APOH, KRT19, PHACTR2, DCT, AAGAB, HSD17B10, CASP6, PAFAH2, EIF6, CCDC59, KNTC1, CDC42BPA, TTC39A, GOLGA8H, SOX2, DGAT1, TEX261, CR1, FICD, LBP, RPS6KB2, CCDC144A, NPPC, RPL13, PCDHGA10, PUF60, NPLOC4, PLCG1, RHEB, TOP2A, DDRGK1, NABP2, PHB2, NOL7, BTF3, TIAL1, CDC6, CADM4, TESK1, NIPA2, COIL, ETFDH, MVB12B, VANGL1, KRTAP4-7, TMCC1, KDM5A, L3MBTL1, PYGB, TMC5, UTP3, PEX16, WBP4, SLC25A36, APBA2, VEZF1, DACH1, ADRB3, DUT, KDM6B, TMUB2, TSSC4, POLR2E, POLRMT, RAD51C, ZNF528, NCS1, TTC3, KPNB1, ZAP70, INHBA, RAD23A, MAPK8IP1, BMPR2, EMC6, PCDHGA12, NBPF10, P2RX2, YARS2, MTPAP, SNTB2, RAB11B, UBE2K, FAF2, SF3A1, MMP16, MYO16, UTP6, FMO1, SNRPA1, PRMT7, CHRNE, ASH2L, SLCO4C1, SNAPC3, HNRNPUL1, WNT1, EBNA1BP2, PARD6A, ADAMTS3, TIMM13, DES, ESR1, GAGE2C, GLG1, BMP5, IGLL1, AP5S1, GFUS, GGA1, ITGB1, CNOT9, CSNK2A1, WIPI2, TMSB15B, AGXT, PKNOX1, ZMYM2, MCM7, SYT17, SSH3, RPL36, RAG1, PSMB10, UTP14A, TF, SP2, PAX5, LRRC36, LDB1, MN1, CLDN3, DCAF15, KNOP1, TMOD3, HOXB5, CRYGC, BOLA2B, ABCF2, PPP1R37, INTS7, CYP2W1, SRSF11, ZNF549, SERPINA10, H2AP, RPL7, LY6G6D, ELP3, PKN2, LRRTM2, PAX3, ACBD3, ASPM, SMARCB1, MTERF4, LSM7, HNRNPDL, LHX5, FBXL5, MRM2, IL6ST, NFIB, S100A8, TRPC4, EHD1, RO60, RGS11, BTG1, MCFD2, VPS16, DFFB, SETDB1, TNP1, GOLGA2, RUFY3, ATP6V1G2, CUL2, USP6NL, ITPA, SURF1, TMEM223, PPEF2, CPSF1, CHMP6, SIVA1, SMIM7, SLC25A44, GPS1, LY6D, NDUFS8, TRIM28, MAP2K5, GAGE6, MXD4, POMT2, PCDH12, PDGFB, ECSIT, PTBP1, TBL3, OGFOD3, SIDT1, HOXD4, GAGE7, SIGMAR1, AP4E1, ZNF8, NMUR1, NFRKB, MB, CD320, DDX11, MAP3K11, NDUFA8, PAX8, NAT8, ABTB2, RALY, FUBP1, CDC20, SLC75A1, WSB2, C19orf53, ATP8B3, ELOB, RPLP0, JUND, EPS8L1, RFC1, MAST2, GRM1, COMMD4, ASB13, USP22, GGCX, CPTP, IL10RB, TTLL1, CCZ1, AMACR, DMAC2, ICAM3, AMBP, CELF1, ZNF274, ZNF75D, NR2E3, GTSE1, HSF1, PARVB, BRPF1, PLK1, GSK3B, SCAMP3, FAAP100, SMARCA4, KPNA1, SPG7, RGS3, USP10, FAM174C, VAV3, VRK3, PCDHGA8, MARK3, GUSB, RBMX, EIF3G, IL11, GFRA1, CDADC1, SPIN1, POMGNT1, CCDC106, ANP32A, DBP, UBXN6, MRPS12, PGA3, CHD8, FBXO21, SSH1, SRPRB, CEACAM7, RBBP9, MYRF, ATF6, GGH, GAGE8, CXCL3, TFAM, H4C7, SLC49A3, GEMIN4, SEC22B, ATP2B3, PRKRIP1, ID4, ATF7IP, SNUPN, EDRF1, UTP14C, SF3B1, MAN1A2, CLK2, MECOM, RPLP1, PLPPR3, STX18, PIAS1, ABCD1, E2F3, KIF11, CST6, RUNX1T1, H1-4, ENTPD6, HS3ST3A1, MROH9, NUSAP1, APOF, COL10A1, H2AC11, FAM13A, FAM174B, CTSO, CKAP4, N4BP2L1, GNG11, AKAP13, THOC6, FCER2, NF1, ELN, ECHS1, ATRAID, SOX4, TOR1A, DAZ3, BRD3OS, INTS11, PTCH1, DOK4, PF4V1, PLGLB2, EZH1, LRP6, SMURF2, MAN1A1, CLCN7, PRPF31, GTF2F1, BBX, GLB1, DMPK, NR2C1, KLF12, ZNF43, PNO1, BMP2K, RPL15, TUBB1, ID2, TSC2, PTPRG, ARHGEF40, AGFG1, CXCL5, SOCS1, DMP1, FZR1, RUNX1, SRP19, ZNF148, RAP2A, MTAP, MTRF1L, WDR18, MDH2, PDE3B, TCL1A, IDH3G, PDLIM4, ATF5, COA4, NPR2, MLLT10, CDC23, MED18, KRR1, CREBZF, SYNDIG1, AFG2B, CERS4, CARD9, SLC25A12, RAI2, ZNF639, MYH14, RPL19, C8G, GALR2, BDKRB1, NAA10, TSPAN4, GAGE2E, GALNT1, KHDRBS1, CRHR2, INS-IGF2, GAGE5, CLEC4E, NDUFA7, SPEG, CDK11A, NOVA2, RRP12, ZNF771, EXOG, PPP1R10, CDC42EP4, RAD23B, TMEM177, XAB2, CDK5RAP2, CBLC, HNRNPU, PPAN, DLGAP4, NUDT21, PPWD1, ITIH5, PRDM2, MYLIP, KRT4, AQP1, FARP2, NHP2, TRAPPC9, PPP2R5E, SNRPE, TEF, AUP1, PPP2R3A, PHACTR1, ZNF14, C1D, MTUS2, PCGF3, MTG1, MROH7, P2RX7, CSRNP3, ZMYND11, FEN1, LCMT2, ZCCHC4, PCDHGA11, HOXD3, LTBP3, AR, TUBGCP5, NOX1, SLC26A2, MEGF8, AVIL, LOXL2, PFKL, SGCB, CCL19, HCFC1, TMT1A, KNG1, TXN, KIF26B, ZNRD2, SLC37A4, SERF1A, CCDC85C, USP33, GALT, NR2F6, ERBB2, GNA15, KDSR, TACC3, ADGRG2, AURKAIP1, NAALAD2, ZNF44, DDX52, PACS1, FBXL14, RPS2, DUX1, HES2, TDG, ZHX2, IK, PSMD4, OGT, SMAD3, SCAMP1, MRPS31, TRAPPC2L, UPF1, DUX5, AGGF1, GAPVD1, CC2D1A, HYAL3, MRPL52, TGFBI, PITX1, CDK13, GPAA1, E4F1, CDH6, ZNF287, IRGQ, HOXD10, COX15, KPNA3, FUT2, RPS28, PTDSS2, VDR, AGBL5, CASP4, FLNA, STXBP2, BLOC1S1, B4GALT1, TUBG1, STON1-GTF2A1L, CTSB, PTGER3, MACO1, NUBP2, BMP7, MAGEA4, ZGPAT, NFX1, RADX, ZFTRAF1, MBD1, RBM12, RPS15, DOT1L, DEGS1, TNFAIP2, ASL, RCAN3, TCTN2, ELMO3, MAGEB4, DUX3, SRSF7, SYNC, STX5, PEMT, CLN8, TPH1, MTMR14, TSFM, EDN3, ACVR2A, SAFB, CHMP2B, RPL29, FLAD1, FHIP2B, DBR1, BRCC3, RUVBL2, PAK4, MCM3AP, FRS3, CDCA3, PPIH, ATP5MF, SLC5A12, TRIM15, TLX2, PSMA4, RERE, MFAP3, CELSR1, PRB3, ACY1, BMP2, GDF10, LETM1, MEPCE, BCL7C, NUDT4, PCDHGA6, CSRP3, CTBS, HNRNPH1, ST3GAL2, SPTBN1, CYP4F8, CYLC1, TUFM, MAGI2, H4C3, NRIP1, EGFR, PEX14, RXYLT1, CLTB, HACL2, NPIPB3, ZMIZ2, ENPP1, SELENBP1, SRP72, SNRNP200, KLF13, ZFR, TUBB2B, HEPH, NDUFB6, H3-3A, ZBTB35, KRAS, TAOK2, MLXIP, NCOR2, TM7SF3, ZNF430, ST3GAL4, HNRNPA1, PSMD8, H2AB3, RAD17, MELK, ADAMTS7, LRRC47, MED13L, PCYOX1, ZBTB43, INHBE, GTPBP8, RAPSN, TGM2, ETS1, NFIC, HMGXB4, COQ4, H6PD, P2RY10, ANP32D, RAE1, NOP16, EXOC7, XPNPEP1, MPIG6B, NDUFA2, MSANTD2, PURA, TGIF2, PARPBP, PLPBP, EXTL3, GLA, INPP4A, EBP, LONP1, PGA5, HOXA9, GAGE12G, SBF1, AURKA, PDPK1, BTG3, CKAP2, TAPBPL, RBM5, GNRHR, TOP3A, STMN3, POP7, TPI1, EPB41, SLFN12, LYPLA1, FLOT2, ARL4A, RPL24, NKX2-1, SLIT1, GINS1, UQCRQ, PWP1, HDLBP, POLR3C, CSE1L, ATPAF2, DRG2, RPL38, IER3IP1, PMPCB, NME3, MED8, MRPL22, RBM48, IKZF1, GFER, ASS1, BMP8A, PODXL2, P4HB, GAGE12J, RAB11FIP3, DENR, LAMB4, LAGE3, AHDC1, QKI, KANK2, MYBBP1A, WDR13, GCN1, CYB5B, SSX1, MEF2D, METTL13, ZSCAN5A, IGF2R, GPLD1, HFE, TTPAL, KLF9, PTGER1, SNRPD2, IL6R, BTBD2, SLC30A5, EIF5, ATP5MC3, TNFRSF11A, SMPD2, PIH1D1, RTEL1, H3C8, SIGIRR, ATXN7L3B, SLC12A8, ARL2, ABCA12, POU6F1, GRK3, ADAM22, RNF114, TMBIM4, ZNF623, PSMD2, BCAP29, PTPRC, CCZ1B, EIPR1, SS18, CUTA, IGF2, ZNF556, SRM, UBE2J1, RPS6KB1, MMP9, PTMS, ZNF24, HUS1, BLK, TUBB2A, MYL6, PGLS, POLD1, AHNAK, COL6A1, DAPK3, YWHAQ, SPAG5, ZNF84, DUS2, TMED3, UROS, TCF4, DBF4, CDH15, PTN, SRPK2, ATG12, IBA57, DPY19L1, CALML5, ZNF821, PRKCI, MRPL4, ARMC8, CNIH4, JPH3, MRPL20, SNRPF, SYNRG, FZD2, B4GALT5, NID2, SF1, RWDD2A, MSC, ACOX1, NDUFC2, STT3A, DCLK1, PYGM, PDE4D, RFX2, CYB5A, RBM12B, TRIP6, ZBTB17, TRIM10, PBX1, EDA, EXT1, RYBP, CCDC198, PSMD7, SERF1B, GATAD1, CACNG4, TSPAN31, RPS19, BOP1, DAZ2, MCL1, MNX1, CKS2, CEP350, C1orf35, ATM, DNASE1L1, TTLL5, SLC7A4, ERGIC3, TONSL, DNAJC15, CYP4F3, VAV2, ACHE, DNAJC4, ZMYM5, HRC, UBAP2, TMEM63A, KCNC2, PGA4, IREB2, RAP2B, CCL17, SNAPC4, CIB2, RPS8, DDX56, TAF6L, WDR55, ZIC3, MAB21L2, ADH1B, MACROH2A1, SCRIB, DLGAP2, ZBTB48, DLC1, SUMO3, HSPA14, PCGF1, RPLP2, TIPRL, CYTH2, MPZL1, SMN1, ARPC2, P2RY6, WNT5A, RAD52, HOXA1, EXOSC2, POGLUT2, PPP1R9A, HOXA10, ABCA1, SPAG9, AIMP2, NOC4L, NELFB, LIN37, EIF4G1, RPL21, NFKBIA, IL15, TCF25, MSX1, TNFSF11, RNF43, NXT1, YIPF5, NUDT6, HNRNPA1L2, U2AF2, THUMPD1, PPP2CB, TAF11, SRPRA, ZNF235, PLK4, DDX54, DTYMK, EFNA4, SEC14L1, MYRIP, TECR, METTL22, GSTA4, NDUFB11, PSPH, CPLX2, UBE2C, ABCB9, NUBP1, CDC5L, MLLT1, ADNP2, NOSIP, HOXC4, ILF3, VAMP5, SIRT5, TUBB, C1QL1, OBP2A, ELP6, MEIS1, TSEN34, SSR4, CAMLG, PSEN2, HKDC1, FGFR2, POLG, TBC1D2, KCNH6, L1TD1, ZNF551, GRWD1, INO80B, SLC22A7, CD209, CDK11B, FKBP11, GRTP1, PRSS22, PGRMC2, ITGA2B, TSR3, RBM3, CAT, RPL10A, GAS2L1, SMG5, APLP2, SART3, TP53, PTK2, SNAPC5, SDF4, CYTH3, ISYNA1, TAF13, UBN1, PDP1, ATXN2L, PRKD2, ZNF814, DNAJB12, NFYC, IGF2BP3, UBE2A, ARFIP2, TBL2, PEX10, FOXB1, MYH8, WRAP73, IGSF1, EP300, IL18BP, INSM1, KDM4A, SKA1, CHST12, SMC3, HAUS5, KRT10, CYLD, GAGE12I, POLG2, THOC5, CYP7A1, GOLIM4, PCDHGA5, CDK1, TM9SF1, CBARP, TOE1, IRF3, RPL28, POLD2, HADHA, EXOSC8, DHODH, KDM5B, ARK2N, SSTR5, NR5A2, ZNF250, FMO2, RER1, ZNF835, ATP7A, SLC35E1, ZNF783, HMMR, PRDX4, CSTF1, RGP1, NKTR, NHERF2, NKX3-2, SCML2, APBB2, ZBTB38, MOCS1, GTF2A1L, MUL1, ZNF324B, RANBP17, PTPN2, TRMT61A, ERBB3, WNT2B, ZNF557, BSG, MARCKS, FAM169A, FKBP14, PTPN4, FBXO4, IPO4, YIF1A, GALNT2, MDK, ZNF195, VGLL4, PTP4A2, CES2, TMOD1, MAGT1, PTPRCAP, BUB3, STX11, NTN1, CLDN14, TMCO6, POU1F1, NCAPG, ANKRD11, RALGPS2, HS3ST3B1, WDR3, LARGE1, FAM120A, BET1L, POGZ, PRRC2C, WNT11, DICER1, IGHMBP2, SQSTM1, GOSR1, JADE1, STK3, HIKESHI, FAM120C, TRMT1, CDK17, TRPC5, PDGFRB, RNF31, GJA8, AKAP9, TRIAP1, ATP6V1G1, ETAA1, PNKP, OBSL1, PRKAA2, CASP10, FTSJ1, HAP1, TRA2A, UTY, S100A2, DAZ1, CHAF1B, DHX29, RSRP1, GATD3, MAP3K20, FAM153A, KRI1, DYRK2, MAP7D3, NDUFAF5, TBCE, PLXNC1, HIC1, TRAP1, COX6A2, GRIN2D, C1orf159, RBL2, CNOT4, ACOT11, DNAJC9, CELA3B, TNPO1, SCAND1, DPT, PA2G4, OGFOD2, NPAS3, NRXN3, SFXN3, YJU2, NBN, LPCAT1, GADD45GIP1, FOLR1, DBN1, CXCR2, RHOBTB3, NDUFB7, RUSF1, LSM4, PPP6R2, CHRNA4, FANCG, LAMTOR5, ITGA1, GAGE2D, AMH, MAN2B1, GAGE1, P3H4, OR7A10, C10orf95, CDCA4, KIF1C, MAPKAPK2, WDR46, PRND, DEAF1, TADA2A, MRPL23, GAGE2A, ZBTB3, ABHD2, PKD1, GART, FCF1, KLHL27, TCF3, HBP1, KCNK10, WDR25, MLLT3, WHRN, BNIP1, ZNF136, UQCR11, PCIF1, TRMT61B, NEK2, TMEM222, APBA3, PBX3, HS3ST1, UBE2V1, TMEM80, PATZ1, BGN, NEUROG2, PRPF4, STK11, NRF1, ERP29, APRT, HOXA5, PTPN21, NFKB2, WDTC1, MBTD1, PSTPIP2, EZH2, ZNF675, HOXB2, ATP5F1E, RPL12, MYO7A, EGFL8, S100PBP, MPC2, ATXN3, ZNF593, LMF1, ZNF80, SSB, AKIRIN1, LIPE, H2AB1, SURF2, KDM4B, LPAR2, NCAPD2, ZNF512B, NUP50, ASCL2, KDM6A, FKBP8, CACNA1A, DPM3, ZNF423, CIZ1, AP2S1, WDR73, NCOA3, GNS, NUP43, PPP2R1B, NDC80, THAP3, DDX24, ZNF22, CA4, CKLF, TMED2, VCX2, HTATSF1, SERBP1, SLC16A2, DAZ4, ZNF667, ZNF446, CPT2, SLC13A1, PML, ADAM8, SPRR1A, MAP1S, MTMR8, PCOLCE2, MRM1, FCAR, RAPGEF2, ASTE1, STAT1, SEC61A1, HSD3B1, RINT1, RPS3A, ARHGDIA, GUK1, H1-3, TTC13, MFAP4, CALCA, SIGLEC15, DHX8, CNTN6, MAF, AGER, BMP1, ZNF7, NDST2, GUCA1A, MED27, TRA2B, PHC1, H2AB2, RHOT2, H3C3, EDF1, HOXB7, TREX2, PIK3R1, LSM5, EIF3B, VARS1, ZNF214, KCNF1, RRBP1, SARS2, LOX, PSMB4, VHL, ADRM1, ST14, GTPBP10, SQLE, SPRED2, CTDSP1, POFUT1, UBR2, HOXA2, ZNF576, ST8SIA3, SMAD5, PCBP2, CPSF6, MRPS22, PUS1, MCMBP, ABHD14A, FAM13B, ARHGEF12, LYL1, CYP3A5, PIK3R3, RPSA, DHX30, KLRC4, FRMD4B, DENND5B, SETD6, WNT6, RCN2, CRYBG2, PEDS1-UBE2V1, POLR2I, GAP43, DHX34, NUP210, PNMA2, WDR1, TPBG, LEF1, AGTR2, SPTAN1, SEMA4G, UMPS, PICALM, ENTREP2, STAG2, MED25, NUDT4B, TMX4, TDRD3, ITGAM, EEF1D, ZNF133, MYCN, MRPS10, FAT4, PKM, SOX12, LCK, PIGT, ZNF350, WDR83OS, IL4I1, DDX47, NSG1, TTBK2, DCXR, NDUFS2, GLT8D1, EPHB2, FSD1, NIP7, BCR, LCOR, JAK3, PMF1, FMO3, PPP1R13B, CNOT2, PPP1CA, ZNF544, ZFP36L1, NFE2L3, TSC22D3, LTBP4, RPL6, TMEM184C, NUCKS1, MCM5, PHLDA2, DGKQ, OXLD1, MBD3, TPTE, NDST1, CEP41, GNRH1, SLC2A4RG, ESD, CDK16, PPAT, NCOA2, GAGE4, DSTYK, FBXO11, FGF8, LRP12, PRKAA1, RBM22, PIDD1, EBAG9, TMED1, BOLA1, YJU2B, PTPRA, IFT140, GAL3ST1, UBE4B, RPL18A, HSPG2, TMPRSS15, TRAIP, VAC14, LRRC14, ZNF85, CNNM3, CTNS, WDHD1, RPL26L1, BNC1, GPR50, COX11, SLC4A7, RPN2, RRM1, ALAS1, GOSR2, DUS1L, ZNF223, IFT22, BFAR, DDX49, UTP20, CDC42SE1, ERICH1, CPNE3, SLCO5A1, CLPP, VIPR2, SEMA3E, GCFC2, RPL14, BTN3A3, LHX1, ZNF45, COQ8A, GAGE12F, CTBP1, PRSS50, SREK1IP1, DUSP21, EMC8, SHH, MLEC, MYL6B, TSSK1B, CTCFL, PPT2, ASMTL, CENPF, TLX3, FIBP, INPP4B, CLN6, TIA1, SEC16A, KLHL9, NGLY1, CDY1, TNPO2, GALNT11, MSTO1, GTPBP3, GET3, SLIT2, SRSF6, HCN2, BAG5, LMBR1L, RNF40, DR1, ACD, EPYC, DDX39A, USO1, LIAS, CLEC2D, GTF2H1, ZNF337, TELO2, PSMA7, ADAM17, AKAP6, SPDEF, CPNE1, BARX1, EXT2, ZMYM4, TMEM115, UBE2W, SLC25A17, SCUBE2, ENOX2, NUFIP1, PTPN22, IVD, R3HDM4, MED16, ZNF614, ICOSLG, H3-4, LILRB2, DSN1, TTI1, PRDX2, TFR2, PAPOLA, POP4, RPS4X, FGFR4, TLN1, CIRBP, ALG5, MCM4, SOCS2, GAMT, RIOK3, LDB3, GPX7, RSRC2, ABR, TP53AIP1, GRIA3, ST3GAL6, ZNF205, FLRT3, PPFIBP1, WBP1L, TGFBRAP1, PLGLB1, MRPS18A, KMT5A, CUEDC1, RPP38, SLC12A1, FBLN1, TAF9B, HTR7, EIF2S1, EPRS1, ANKRA2, UBE3A, AMDHD2, CALB1, RCN3, IRF4, HNF4A, MCRS1, BLM, CD160, NAA35, GPR25, MYG1, FLG, PTHLH, ZBTB14, INTS15, LTC4S, CNOT3, SYK, TFPI, UBA1, SIGLEC11, A4GALT, SPATS2, RHOQ, PMEPA1, DIO2, GYPE, MCAT, SNX15, SNRPA, ZNF493, PPP1R3A, DDX27, NTM, BAD, COG5, SMPD1, PCDHGA3, DLGAP5, ZXDC, STEEP1, ZDHHC24, LIMD1, SPCS3, GLI2, CD2BP2, CLCN3, FAM117A, TRIM52, OXR1, KIF22, MAPK1IP1L, MEFV, STOM, CELA2A, YY1, ING3, MTHFR, STAM2, NME6, SMG1, USP3, RBBP6, LCAT, LEPROTL1, LDLRAP1, ZNHIT1, ATP5PO, MDM4, TARBP2, SPPL2B, KIF23, FSCN2, VPS45, ATP6V0E1, APPBP2, BOLA2, CASS4, TNFRSF25, CYP4F2, HOXA7, ADGRL1, SH2D1A, TRPC4AP, EFEMP2, CSTPP1, SEC24C, PVR, RANBP1, HAPLN1, ATP2B1, GPR87, SMC4, TMEM259, UBE2D2, DDC, SERPINF2, NSDHL, CDKN2B, ARL6IP5, SMARCD3, CASP2, HMGB1, AKAP8, LRBA, TLE2, TUBD1, EML1, PPA2, DDOST, MON2, NSUN5, B4GALT7, NUDT18, JAK2, MAPKBP1, PRDM12, RACGAP1, CIAO1, QTMAN, UBE2D4, HSD11B2, ESS2, RBMXL2, SEC61B, PLCB3, PRIM2, AP4S1, UQCC1, USP7, FADS3, SEPHS1, RPL27A, SIL1, PLEKHS1, RECQL, HGH1, SDHAF1, ADCY3, LYRM2, PTGDR, TNXB, PAFAH1B3, ZNF157, PCDHB11, RBM26, POMT1, COX7C, CHPF2, FASTKD3, TEAD1, DGCR8, NCBP1, MRTO4, GJC2, MERTK, DCAF7, MYEF2, RANBP2, BAGE, IL1R2, GLRA3

Column: OTT-6-447-S4.xml.xls-t-test_p-value_threshold_0_01-Unnamed_16
Caption: Health. The fold changes of genes that were upregulated in cancer are also reported (**Supplementary Table 4**)  The fold change of genes that were upregulated in cancer
Genes (594): TMX1, MCL1, CHD1, FNBP4, PYGL, RAF1, HBP1, MOB1A, RPL11, ZMPSTE24, SNRPF, CANX, NFE2L2, NFATC3, CD2AP, MRC2, CDC25B, HNRNPM, WDR1, HPS5, LMNA, ZNF84, SEC11A, GNG5, RBM39, NUBP1, BTN3A2, ABCB7, ARMCX6, IFI16, TARBP2, VGLL4, NUP155, LGALS3BP, DAG1, ERGIC3, DHX15, MANBA, FCGR3A, LITAF, RRM1, MXRA5, WDR45B, MBD4, PLXND1, LYPLA1, LYSET, ITPA, KPNA2, ARPC1A, NFATC2IP, PRPF31, HNRNPCL1, DHX57, EIF3D, COL4A1, FCGR2A, CEBPZ, CLK1, RHOA, DESI2, SEC24A, SEC13, EIF3I, RPLP0, LAMC1, CD99, CLIC1, PFN1, RO60, TMEM131, DNAJC2, EIF4E2, MYH9, CDKN2C, PEPD, MAPRE1, HLA-G, NME4, SNRPB, SYNCRIP, VAMP8, CDYL, AGPS, TXNIP, TCF12, MVP, CTNNA1, HNRNPAB, STAG1, TRRAP, H2AZ2, PRDX4, SMURF2, LBR, SSR4, PSME4, HDAC1, CCZ1, ZFP36L2, TSPO, NEDD9, RPS7, PGM3, TXLNA, BRMS1, AK2, STK38, NME1-NME2, ITGA7, UBE2L3, RPL35, NOTCH3, TBL2, RND2, PTPRC, PGD, ATP6V0E1, SERPINH1, PLCG2, MCM6, STX2, NXF1, TARS1, NUP210, NPM1, RPA1, SRSF1, HDAC3, ELOB, MKRN1, CNPY2, MLH1, FADD, ABCF1, ANP32B, TMED2, GNL2, EIF3F, SERPING1, YIPF1, SNRNP200, NSMAF, TRIOBP, CAD, TRIM14, ETF1, HMGN1, GUSB, ALG3, PDGFRB, ASPH, PLTP, PSMD10, ABL1, ACTN1, NIPBL, APRT, TLR2, RBCK1, PODXL, NADK, TMED9, PLSCR1, AIMP2, CKS2, MAPK7, BNIP2, HMGB2, GNG12, UBE3C, ARHGDIB, GBE1, XPO1, BAZ1A, IMPDH2, THBS2, TSR3, PARP4, RCN1, ENG, IFI30, BTG3, RPS27, TMED5, TAB2, PTPN2, LHFPL2, PUM3, TASOR, BGN, GSPT1, ITGB1, DOK1, EIF2S2, MYO9B, DYRK4, NEK4, SP110, TLN1, ATP13A3, RPLP1, UBE2J1, GLA, H4C11, SLC16A3, CHSY1, POLD2, TFRC, C5orf15, PPP1CC, RGL2, MAPKAPK5, ZNF217, YBX1, S100A11, HSPA4, KATNA1, CALU, SSR2, NUP205, IQGAP2, NASP, RPS15A, GCN1, IQGAP1, ANXA2, PROS1, ATF4, PARP1, CKS1B, SLC31A1, TAF2, CDC23, CPVL, P4HB, ERP29, CREBBP, NMI, UMPS, LAPTM5, PHF8, POP5, KLF6, ZNHIT1, MR1, PTPN12, HDGF, EXOSC10, KDM1A, RBBP4, TUT4, DDOST, BAZ2B, IGFBP7, BARD1, GTF3C2, PARN, FLII, DDX17, LPCAT1, RPS19, NOAZFP, DRG2, LIMK2, PTPN1, ILK, FUBP3, RPS5, GRN, NME2, STK10, FBN1, CDH11, TFDP1, NONO, RAB8A, IL10RA, RALY, STON1, BTN3A1, TYROBP, PECAM1, SNRPG, PTTG1IP, PHIP, ZC3HAV1, RNPEP, EFNA1, PLOD3, NUP214, VEGFB, TPR, ACTL6A, SUCO, PRKD3, DBF4, MED20, POLR2J, DEGS1, H2AC12, RECQL, SERBP1, RBMS1, BAZ1B, TAGLN2, PTTG1, RPL27A, NUP42, ATP10D, SLC16A1, HDAC6, PSMF1, TGIF1, PIBF1, FLNA, UCKL1, SNRPD2, USP1, RFC2, MCM2, PRRX1, COPB2, AP3B1, GNAI2, ANGPT2, AGRN, FCER1G, FCGR3B, TARDBP, CTNS, PPP4C, JUN, BUD31, MUTYH, ILF2, EDNRA, MDC1, LAS1L, BST2, RBM3, RACK1, ITGB3BP, MAN2B1, LMF2, TIA1, FOS, XRCC5, ATP11B, ZNF799, PAN2, DPY19L4, SAP30, RHOC, CLK3, NUDT1, DR1, HMG20B, WWTR1, CRY1, IFNAR2, DDX5, TLR1, GATAD1, PHC2, NAA10, POM121, EIF4G1, FCGRT, HIP1, PNO1, NEMP1, RPN2, BTG1, CDK2, NCBP2, EXT2, ACP2, PDLIM1, MTHFD2, STK17A, CAPRIN1, TOP1, TUG1, CPSF4, HLA-A, TMED10, STT3A, KDELR2, KBTBD2, NPC2, STAT3, RND3, PRSS23, CALD1, HSPD1, DHX16, TAP1, COA1, SRSF4, LARP4, CCDC93, FAM120A, SRSF10, MYDGF, SMARCD2, POLR2H, RUVBL1, GART, CTNND1, DYNLT1, IL10RB, KEAP1, DENND5A, ADAM17, PSMB9, SSR1, HMGN4, TNFRSF21, BACH1, YES1, HCLS1, MAPKAPK2, RRBP1, SLC4A2, CAVIN1, MRE11, ZIC1, ZNF862, HLA-F, PPIP5K2, LMAN2, CSNK1A1, SFPQ, SP100, HNRNPUL1, MFAP3, IFI44, PEX3, ISG20L2, RPN1, C6orf120, RRAS, SNRPC, MYD88, HSD17B10, TRAM1, CCNB1, EEF1G, NFKB1, MMP2, GLB1, RAB9A, ELOA, MYOF, NCK1, SMTN, NECTIN2, LUC7L3, ANXA5, TM9SF4, COPB1, PTBP1, CLIC4, HYAL2, DPYSL3, URB2, CLN3, ARAF, TP53I3, NAGA, GMFG, CDV3, SLC1A5, WSB1, LGALS1, RBP1, PSMB8, KDELR1, USP34, CACTIN, DAP, PXDC1, DPM2, DPY19L1, PTEN, SETDB1, RBM5, ANP32E, RPLP2, HEXA, PPWD1, SMC4, FGL2, DDR1, NAMPT, RSL1D1, VCAM1, HNRNPC, LAMA4, RAP1B, ALG8, TPST1, SREK1, TYMP, GSDME, PPARD, SCAF8, ODF2, CBFB, RER1, ING1, PSMC2, RIPK1, TRIM21, IL13RA1, CD44, IFRD1, PPIH, SNAP23, RIT1, SNRNP40, ROCK1, PDS5A, EMP1, APBA3, ID3, PSMD9, CASP3, PPIL3, VWF, F2R, SEC61B, FN1, SLC33A1, PIEZO1, PAK2, SLC25A13, METTL3, GTF2E1, KDM6B, GOLGA4, COL4A2, BZW1, RYK, TM9SF1, ALDH3A2, PSME2, RELA, SLC7A1, CBX3, QKI, CETN3, GNAI3, PIM1, CTNNAL1, TCEA1, TOR1B, SLC35A3, RAB13, KHDC4, DVL3, CCZ1B, RP2, DPAGT1, CASP1, KRT10, SND1, TMED1, CAPN2, ARF4, ARPC1B, RPL36A, WEE1, PCNA, EIF4A1, PDE9A, ZNF3, DMTF1, HNRNPH1, CD58, ZNF443, U2AF1, H4C12, NEU1, KNTC1, SRSF9, SP3, IRAK1, IGF2R, CD14, IER2, SHC1, KCNJ8

Column: OTT-6-447-S4.xml.xls-t-test_p-value_threshold_0_01-Unnamed_18
Caption: Health. The fold changes of genes that were upregulated in cancer are also reported (**Supplementary Table 4**)  The fold change of genes that were upregulated in cancer
Genes (500): ATP6V0E1, GNS, CEBPB, OGG1, ZNF22, SMARCD2, PCBP2, RAB31, FAM114A1, NPM1, RPL27A, TRIM26, FKBP15, SMC1A, VGLL4, TALDO1, GBE1, SNRPF, GTF2I, RPS8, HLA-DRB5, CD44, LMAN2, MDC1, ADAM10, MYCBP, PHF21A, PSMD9, EXOSC10, ZC3H4, ANKS1A, C6orf120, PAK2, CTSL, FLII, FGFR1, C4B, UMPS, LY86, CLN3, NUP98, PRPF31, HLA-DRB1, SEMA5A, STK10, PNRC1, ABL1, ARHGEF10, RUNX1, DHX16, RBP1, MYD88, RBCK1, THOC1, BTG1, TMED10, CAPN2, IFI16, MKRN1, TBC1D2B, PHYH, KLC1, SPARC, NAGLU, GDI2, RPL11, SERPING1, EPS8, LBR, CSK, PRDX4, ACTL6A, KEAP1, HLA-F, GART, POLD3, HLA-G, BLM, HLA-A, ZFC3H1, SAMHD1, ACO1, LAPTM4A, CASP1, LGALS3BP, TIA1, GRHPR, HMGN4, HLA-DRB3, SPRY2, WAPL, MPST, UBR2, DPYD, SAT1, C3AR1, CHD8, ROCK1, METTL3, FBLN5, HMGB2, NCOA6, DECR1, ZCCHC24, RANBP3, NPC2, CDKN2C, DDX17, WASHC4, CRLF3, SCARB1, MKLN1, STK17A, KDM6B, SRSF2, PABPC1, ADCY6, HMGXB4, RAB9A, HTRA2, P4HA1, SOX13, BRD3, THEMIS2, NECTIN2, CD74, GANAB, SMAD4, ZBTB20, M6PR, EFS, SCAMP3, STT3A, RPN2, ARHGAP19, NIPBL, INPP5D, DYNLT1, RBM14, HDAC1, RBMS1, SGCE, RSL1D1, OBSL1, TNFRSF10B, TRIM22, IFNAR2, PTPN18, NACC2, PAPOLA, TNFRSF1A, SLC22A5, BNIP2, ID3, APBA3, TLN1, MANBA, TARS1, DHRS7, TMED3, RGL2, NAP1L1, TNIP1, THAP11, ATP10B, PCGF1, YIPF3, SDF2, NONO, NUP214, IER3, CTBS, MCL1, RAMP1, VRK2, CAD, VWF, PIK3CA, SYNCRIP, LRP10, GPX7, GUSB, SNED1, FCGR3A, SNRNP70, SHC2, TARDBP, ETV1, PLAT, HLA-C, PLCE1, RCAN1, BAMBI, TXLNA, UBR5, TIAL1, HMGN1, RO60, RNASE6, ITGB5, HADHA, CTNNA1, GPS2, SF3A3, SMPD1, TRIM27, LILRB4, KATNA1, PTTG1IP, CD59, SSR2, MTMR11, NAGA, IK, P4HB, EMP1, ZNF384, DOK1, LAMA4, PTPN12, PLIN2, RPL23A, RPS15A, IDH1, ERCC5, ANXA2, SEC11A, TRIOBP, CLK3, ALOX5AP, DAG1, HLA-B, RIT1, DENND2B, NADK, CREB3L2, HPS5, CSF1R, HLA-DRB4, BICD2, MVP, RPL30, TRIM14, FYN, CHD1, SRSF9, NPC1, INPPL1, BAZ2B, SNX4, SPRED2, AXL, LSM2, DAXX, NUMA1, HLA-E, TIMP2, WAS, NUCB2, GNAI2, CDK4, GTF3C2, YBX3, PTPN9, PDPN, IL1R1, CSF2RA, SFPQ, SAMD4A, TNFAIP3, GLB1, SRSF4, NCKAP1L, EXOSC8, GAA, NCOA4, IRAK1, PHC2, TMEM115, TSG101, HLA-DRA, GNL2, TASOR, STARD8, SNRPG, MAPKAPK2, HBP1, SNRPA, ITGB1, LITAF, EED, CFI, TMED5, H2AZ2, MFGE8, B2M, TYROBP, MITF, KLHL9, NFKB1, CTNND1, RACK1, ZBTB5, HNRNPM, NFKBIA, NFATC2IP, RPLP0, SWAP70, POLDIP3, TGFBR2, FBXO7, HLA-DPB1, NRIP1, MYO9B, CRADD, APOC2, CTSO, C4A, SPEN, DAB2, PPP4R1, FNDC3A, DELE1, U2AF1, FCGR3B, GRN, FOXN3, MLEC, SH3GLB1, ZFP36L2, MRPS31, SLC16A3, ANKRD17, POLR2F, GM2A, TRAF3IP2, TLR2, SUSD6, IGFBP7, RAF1, CLK1, KIF13B, PHF8, MSN, RECQL, MED13L, ACP2, PXDC1, SP100, DESI2, VEGFB, ARAF, BARD1, RPL19, TFDP1, BMI1, OS9, RYK, KDELR1, TNFRSF1B, ITPR2, NT5E, APOD, TMEM87A, CTBP2, TRAM1, C1R, AKAP13, EIF3F, CPVL, EIF4EBP2, IL1RAP, LSM14A, AIF1, PCF11, WBP1L, ARMCX6, PLCG2, MGAT1, CCDC93, UBE2L3, AK2, CEBPD, RNPEP, RPS27, SORBS3, ARHGAP1, ZNF24, SLC29A1, PECAM1, PUM3, UFD1, RPL36A, TPR, CTNS, MAPRE1, CDK11A, CALCOCO2, MOB1A, ITGB2, CLK2, CD68, PPWD1, EXT2, GPX3, SPOP, CDH11, GPSM3, ACIN1, NMI, RBM4B, MYL12A, THBS2, HDAC6, MAN2B1, ZNF267, WEE1, REV3L, CD2AP, DEGS1, CXCL12, YIF1A, SNX1, CCNG1, PTBP1, SLC2A5, BCL6, VWA5A, ALDH3A2, BTF3, PRKD1, RAB8A, RSRP1, SLC35D2, ITGAX, BTN3A1, IL10RB, TLR1, N4BP1, MFAP3, RPL12, LAPTM5, GLA, RGS19, PPIL3, CTDSP2, PHIP, IL10RA, ANXA5, TXNIP, TLR5, CETN3, EEF1G, CPQ, HLA-DPA1, MBD2, AP3B1, RRBP1, RELA, DDR1, CHD4, ISG20L2, PTPRC, DHX15, DOCK2, VAMP3, RBM4, ZSCAN9, SMPDL3A, EIF3E, CBFB, TGIF1, TMOD1, VAT1, HNRNPUL1, RBL2, CTSC, BLMH, ARHGAP12, SEC24C, TOP1, LHFPL2, ANGPTL2, TUT4, RPLP1, RPP30, C1S, EFEMP2, SETDB1, RETREG3, KDELR2, SRPRA, TPST1, TBC1D1, SHC1, BMP7, RHOA, TOPORS, VEGFA, EIF3D

Column: OTT-6-447-S4.xml.xls-t-test_p-value_threshold_0_01-Unnamed_20
Caption: Health. The fold changes of genes that were upregulated in cancer are also reported (**Supplementary Table 4**)  The fold change of genes that were upregulated in cancer
Genes (398): MOCS1, KAT6B, RPS15, CMC4, MAGED2, PDLIM5, PRPF40A, CUL4B, PMPCA, CPNE1, PRMT3, RRS1, LMF2, CTSO, FAM50A, TRIM16, OBSL1, E2F6, RPL36A, COMMD4, CASC3, KATNA1, MAPKAPK2, COMT, BID, RANBP3, PRCC, SNRPA1, GMFG, GUSB, ADRM1, RPLP1, HADHA, YBX1, ECI1, SLC39A14, RNASEH2A, RPS28, FKBP15, ACOX2, PRPF3, BRMS1, TARBP2, CENPC, BOLA2, KAT5, CSK, NBPF15, CDC23, LSM7, SEC11A, HMOX1, TGFBI, DDR1, GCOM1, MAN2B1, ODC1, NFIB, ABCB7, TENM4, CDK4, TPR, ZNF76, ZNF22, SHC2, SEC24A, SURF1, CBLB, DYNC1I2, RPS17, RPL17, COL5A2, USP34, NME1, MRPS31, RPL8, GSTM4, ZNHIT1, AGGF1, DECR1, NDUFS7, ANP32B, NBPF11, APEX1, IFIT2, NBPF9, GAB2, BANF1, CARD8, MYO1F, KYAT1, OLIG2, APBA3, SNRNP200, RYK, PPM1G, RASSF2, GSTP1, COG4, PABPC1, STK38, SNAP23, RPL23, ARHGEF7, TP53I3, CHD8, RPL29, GRIK2, DESI2, HDAC6, NME4, GALK1, ARHGAP12, ERGIC3, NAE1, POLD3, BPTF, PFAS, NBPF1, ASCC2, EPHB1, SF3B2, NUP188, FOLR1, SSRP1, ZNF24, SP110, RPL37, OGG1, MRPL23, FBN1, ACOX1, DDX19B, RPL23A, RND2, CAPN2, EIF3G, RPS6, EMD, NECTIN2, RBM6, ST7, TSG101, KAT2A, HNRNPAB, CDC42EP4, H2AC19, STAMBP, MYO9B, SRRT, MPDU1, SLC6A8, CNPY2, UCKL1, PHGDH, MLH1, ARHGAP25, ZNF3, PTBP1, GSTM1, GTF3C2, HTRA2, MAP4K4, NUPR1, RPL7, KAT8, JMJD6, TRIOBP, CDK2, RPL3, VEGFB, MTHFS, HNRNPA1L2, RPLP0, APC2, ERCC8, POLR2G, LAS1L, MCM7, TIMM44, ZNF516, ZNF337, BAZ2B, RBM14, SNRPB, ADAM17, BMP7, PPWD1, RB1, SAFB2, NFATC3, PHF21A, RBBP6, LBR, STX10, GRHPR, MALT1, NBPF14, EEF1G, CRYAB, CLK3, TPP2, PPM1D, MAN2C1, NUP160, SEC24C, ZNF862, RPL35, BNIP3L, ILF2, ZBTB20, RCN1, AIMP2, RPS19, CLNS1A, NDUFA7, MANBA, INPP5B, CDYL, NBPF8, VAT1, IL10RA, PPT2, ACYP2, EIF3F, EIF3D, DDX49, FYN, SSR2, NKX2-2, DYNLT1, RBM4, PATZ1, CLK2, BLVRA, PHF8, PPIB, SLC25A46, MAPKAPK5, HNRNPCL1, PSPH, TUFM, RPL11, DPM2, UST, MBOAT2, UBE2G2, EEF1D, H2AC18, HBP1, APRT, NUDT1, PYCR1, POFUT2, SAFB, R3HCC1, ASCL1, PHLPP1, PARD3, UBXN1, CSNK2A1, MEIS2, MED12, RALY, POGZ, KDM3B, SLC16A1, PRDM2, DIS3, NCOA6, POLR2H, NDUFB7, DEGS1, WASHC5, CLPP, MTHFD2, RACK1, PRCP, SETDB1, RPL13, ZCCHC14, H2AZ2, AP3B1, DLG5, PCBP2, SRSF6, YIF1A, ZEB1, PTPN1, CTBP2, EXOG, BMP2, CASP1, SNRNP40, CHD4, POLD2, RPLP2, MTCP1, DTYMK, TCF12, NPAT, CCND1, RPS12, CTH, PFN1, AATF, HNRNPC, ZNF384, FCHSD2, RAB13, POLR3C, ARAP1, ABL1, LIMK2, RPS25, RPS3, GRN, DNM2, POLR2F, ABCF1, NUP214, PCGF2, SSR4, DHX16, RPL18A, VEZF1, DCAF7, TXN2, PFDN5, MYCN, RO60, RPL24, U2AF1, GK, ERCC4, HIRIP3, BCHE, PARP1, SCAMP3, RPL30, NUP205, CCS, NONO, FAU, DNAJB12, IDH1, CDC25B, RGL2, NUMA1, DDX39A, MCL1, TCF3, HSD17B10, RPS11, PSME4, PRPF6, LCP2, EXOSC8, STK3, GPS2, RPL12, HNRNPA1, SOX13, TLN1, SETD1A, SFPQ, ATXN2L, NELFE, CLDN5, MPST, MPHOSPH9, TMEM186, NBPF12, HPS5, SHMT2, SNRPF, CHD1, TXNIP, ID1, NFKBIA, PTTG1IP, GPKOW, METTL3, RELA, ZFP36L2, ADIPOR2, PPP4R1, MT1X, NBPF10, EGFL8, GSTM2, DCX, NCF4, TSC22D4, DDIT4, RDX, CKS2, REV3L
